Paper: PMC3470766
Source: Rummagene, which extracts columns of genes from supplementary tables. Genes are given as human symbols even where the study used another organism, and not in the table's order.

Column: v1.xml-Table_2-Test_statistics_for_the_SNP_most_strongly_associated_within_each_candidate_gene
Genes (24): TPH2, DRD4, SLC6A3, SLC18A2, DRD5, GRIN2B, HTR1A, DRD3, SLC18A1, SLC6A4, DRD1, COMT, HTR2A, HTR2B, GRIN1, TH, CREB1, NCS1, ADRA2C, DDC, ADORA2A, FOS, DRD2, PSEN1
